Paper: PMC9951844
Source: Rummagene, which extracts columns of genes from supplementary tables. Genes are given as human symbols even where the study used another organism, and not in the table's order.

Column: 41467_2023_36761_MOESM7_ESM.xlsx-Supplementary_Fig_2f-Source_data_for_Supplementary_Fig_2f_Mean_expression_levels_of_top_marker_genes_for_each_cluster
Genes (41): ACTB ACTG1 AHNAK ANKRD36C ANXA2 CD1C CD69 CIB1 CRIP1 CRIP2 CXCR4 DENND2C DHRS9 DUSP1 FCER2 FGR FKBP11 GSTK1 IFI30 IL4R ITGB2 JCHAIN JUN JUNB LTB MZB1 NFKBIA OGT PLAC8 PLD4 PRDM1 S100A10 SELL SYK TCL1A TMEM238 TMSB10 TMSB4X TXNDC5 VPREB3 ZNF318
